Source: Rummagene, which extracts columns of genes from supplementary tables. Genes are given as human symbols even where the study used another organism, and not in the table's order.

Genes (269): RBM15, MAX, MYC, NCBP2, NONO, ZNF24, ZZZ3, TARDBP, SF3B4, ZNF143, SF3A3, UBTF, SIX5, YBX3, EIF3H, E2F4, MLLT1, EFTUD2, BATF, NFATC3, TRIM22, DKC1, SUPV3L1, SLTM, POLR2G, ATF3, DHX30, RPS11, FUS, IGF2BP2, SERBP1, HSF1, SRSF7, NRF1, MTPAP, SND1, TAF15, MEF2C, UPF1, RB1, TAF1, RAD51, ZSCAN29, BUD13, NFXL1, RBBP5, EIF3D, RO60, HCFC1, ZBED1, STAT1, ZNF622, AKAP8L, LARP4, EED, MAFK, DDX6, YWHAG, NR2F1, LARP7, RBFOX2, MEF2B, SKIL, SAFB2, TBX21, ILF3, SP1, FUBP3, PAX5, SUGP2, ZEB1, DDX3X, TIAL1, NOL12, HNRNPUL1, PTBP1, RELB, XRCC6, SRF, BCL11A, CHD4, SFPQ, KLF5, GEMIN5, IKZF1, HNRNPC, TCF3, NR2C1, BCL3, EZH2, REST, HLTF, MTA2, CPSF6, AUH, FXR1, RAD21, EGR1, PUM2, SUZ12, IGF2BP1, IRF4, CHD1, PKNOX1, XPO5, IRF3, CUX1, H2AZ1, HNRNPK, NPM1, EWSR1, TBP, DDX59, HNRNPU, GRWD1, POU2F2, ZNF592, CEBPB, MEF2A, FMR1, FXR2, MXI1, ZBTB33, SREBF1, ZNF274, EBF1, CDC40, ZNF207, SLBP, YY1, RCOR1, JUND, EIF4G2, RPS3, GRSF1, ESRRA, SMAD1, KDM5A, DROSHA, DGCR8, SUPT20H, BHLHE40, STAT5A, YBX1, RPS5, FOXK2, BRCA1, SPI1, USF2, CHD2, CREM, DDX55, BCCIP, PRPF8, IGF2BP3, FUBP1, AGGF1, PAX8, E2F8, BACH1, LIN28B, RUNX3, XRN2, RXRA, CBX5, ETV6, DDX24, NFIC, FTO, E4F1, CTCF, JUNB, MYB, BCLAF1, RBM22, GNL3, NKRF, WRNIP1, METAP2, KHDRBS1, TRA2A, GPKOW, HDAC6, ASH2L, HNRNPM, ARID3A, NFE2, SF3B1, SREBF2, BMI1, NSUN2, PBX3, EIF4G1, GTF2F1, U2AF2, MAZ, PPIL4, NFYA, TCF7, ELK1, STAT3, NOLC1, CSTF2T, NR2C2, FASTKD2, FASTKD4, PCBP2, NFYB, ZFP36, FOS, SRSF9, QKI, FAM120A, TIA1, SMNDC1, SRSF1, EXOSC5, SBDS, TBL1XR1, FKBP4, ZNF217, PPIG, FOXM1, U2AF1, SMARCA5, GABPA, HDGF, IRF5, KAT2A, KHSRP, NBN, ELF1, GATAD2B, ZNF384, SIN3A, CSTF2, TCF12, PUS1, SUB1, IKZF2, HDAC2, CBFB, ZBTB40, RBM5, USF1, ZNF687, RFX5, CBX3, ETS1, CEBPZ, ZRANB2, RBM27, PML, LSM11, RELA, TNRC6A, SMC3, NFATC1, DDX42, KDM1A, SMAD5, MTA3, HNRNPA1, UCHL5, ATF7, DPF2, ATF2, EP300, ARNT
Column: NIHMS1593551-supplement-1.xlsx-Supplementary_Table_2-Feature
Caption: 1a. We called peaks jointly on all samples (see Methods), and identified 20,044 peaks (**Supplementary Table 1**)

Genes (213): MVK, STIMATE, BUD13, FDPS, DIS3L2, EIF2B2, TRIM8, MAN1B1, PHRF1, ZNF839, SGSM2, ATG13, KAT8, TMEM185B, TRMT6, ZNF76, TUG1, ZKSCAN5, VKORC1L1, ZC3H12D, BET1L, GNA12, THAP3, PPP1R15A, ZNF197, RAI1, CALR, DOP1A, CDCA2, CHLSN, TRAF4, SCAMP3, POP5, PRPF38A, H3C15, TNKS, ERAL1, POLA2, PPP1R37, TMUB1, PTK2B, VGLL4, CD151, GOSR2, SLC43A3, DDHD1, GON4L, RCOR1, CRTC3, LARP1, USP10, TRAF3IP3, CWC25, TXNDC11, OGDH, EZH1, DHX38, STMP1, DIDO1, IP6K2, FAM193B, PFAS, MAX, MADD, TRUB2, POLE, FBXO34, PVRIG, SMG9, GNL3, FAM114A2, NEK4, WDR5, S1PR2, VEGFA, AP4B1, PSMD3, DDX42, DDX55, ZER1, ZFP36L2, NHERF1, ARIH2, TBC1D4, NDUFA2, SLC25A37, FANCA, ITGB2, HNRNPK, PCSK7, AVL9, GFI1, TRIT1, TAOK1, BORCS5, IRF5, MEPCE, ICOSLG, C2CD2L, SNUPN, THEMIS2, INTS14, NSUN4, MRPS21, GLI4, IRF3, CEP120, SUPT5H, PHF11, CDC50A, TOM1L2, ZNF282, LTAP1, CD2BP2, TUBD1, SMUG1, EXOG, PPP2R3C, TNPO3, FERMT3, RNF40, ARID5B, AMBRA1, BAZ1B, SRP72, CPSF4, NLRC3, WWP2, RHOT2, AKAP13, MED24, L3HYPDH, ILF3, ADCY7, MTNAP1, GLB1, CEP250, ATP5IF1, DIABLO, RELA, METTL13, ZSCAN25, SLC7A5, BANF1, MXD4, PXMP4, GTPBP2, SENP1, RASA3, TBC1D10A, GIT1, HMGCR, ACSF3, TRIP12, MDM2, RABEP1, AKTIP, SPG7, PITHD1, PMPCA, RANGAP1, LDLR, ZFYVE26, KIF21B, PTPN23, UQCC1, DAPP1, CD79B, FIGNL1, MEGF8, CYB5D1, SRPK1, TGOLN2, ASCC1, CPNE1, RUFY3, SEMA4D, SLC25A11, ZMAT2, BCL2L2, TLR10, AXIN1, NLRX1, ACADVL, VKORC1, TES, HM13, RBM23, ERCC1, SNX11, ZXDC, HERC1, DENND3, PSMD13, NDUFS4, RCBTB1, ALKBH2, GPR183, RRP1B, AKAP8, PSKH1, LAMTOR4, AKAP9, CCDC51, ROGDI, TRPC4AP, USP19, MFAP3, TRAM2, NCAPG, ANKFY1, MMP24OS, GMIP
Column: NIHMS1593551-supplement-1.xlsx-Supplementary_Table_3-Unnamed_1
Caption: 1a. We called peaks jointly on all samples (see Methods), and identified 20,044 peaks (**Supplementary Table 1**)

Genes (362): MEGF8, GPN2, DYNC1H1, POU2F2, CREM, VPS37B, SMDT1, STK36, KLF11, ELP6, SEPTIN2, APBB1IP, STIL, ZC2HC1A, PRELID1, LAP3, ELOA, SKP1, AZI2, PPM1F, PPP1R14B, MLH3, NR1H3, MCM8, RABEP1, MKRN2, ZNF142, HAUS1, PPP1R13B, FAAP20, ST3GAL2, DDX59, SMG9, MMP24OS, EFEMP2, ZNF132, RAB43, GOSR2, CAV1, SCAMP5, NELFCD, POLA2, RPS19BP1, VPS9D1, ZNF575, AHCY, PPDPF, USP1, SCAMP2, ERP29, SLC16A6, DEF6, KNOP1, CHRNB1, PRPF38A, TMEM106A, PHC2, PRXL2B, CRCP, TMEM91, ARL6IP4, METTL18, RABEP2, SNF8, ITIH4, CDPF1, ZMIZ1, ADAM15, EPB41L5, SSRP1, PIGX, KYNU, CCDC85B, ZNF76, DIP2B, NUP88, ZNF584, APEH, TBC1D5, MED26, MB21D2, SLC27A5, TAF4B, KDELR2, ARFGEF2, SMIM19, PTPMT1, GSPT1, SPIDR, FANCA, KYAT3, CTSS, POLR3H, PILRB, HEXA, DHX33, MCM3AP, DAP, RASSF3, DNA2, CCDC47, PPIH, TNFRSF14, TMBIM1, TBX6, XRN1, NDUFA6, CNOT12, RBM23, ATP6V0D1, MMAB, MAPK3, C8orf88, AASDH, RAB23, AVL9, SSBP4, YWHAB, TIE1, STYXL1, RPN2, NSUN4, SPNS1, IRF1, ATP13A2, RAD9A, RPP14, TTC19, BLOC1S1, RILPL2, ZSCAN29, TRMO, KLHDC8B, EIF2B2, A4GALT, MPI, KYAT1, MEGF9, NISCH, CTSW, SKAP1, SCD5, FAAH, YPEL1, ANKDD1A, ACTA2, PSD, GDPD5, POLR2C, SLC35F6, CPSF4, STIMATE, TRIM65, STMP1, SLFN12L, DSE, GINS1, OS9, ZNF446, FERMT3, SMU1, PARP6, ANO9, PGAP3, PDIK1L, NECAB3, MDN1, MPHOSPH9, TSC22D4, ZNF211, HDDC2, HYPK, NR2F6, TLR9, ENDOG, NT5DC2, METTL21A, DMPK, MDP1, TPM4, ANAPC13, PAQR8, POC5, ZXDC, OCIAD1, YEATS4, PPM1M, COX6B1, PIP4K2C, RPS26, GSS, CCDC200, ZYG11B, NCAPG, DR1, NOC4L, PEBP1, LAMC1, ERCC2, SLC26A6, DPH5, NOSIP, ST20-MTHFS, ORMDL3, UTP6, FSAF1, MED28, IST1, TRAF6, PPP2R3C, CDKAL1, EEF1AKMT3, HACD3, AP4M1, FASTKD4, AMT, STARD3, SENP7, PDLIM4, COQ5, MAFK, RCC1, WDR6, DPP4, HIRIP3, CNOT9, TAGLN, OTUD3, NPM1, CD28, DENND6B, DGKA, SYNGR1, UBE2L3, EBPL, GALNT10, CDC16, TMEM38A, SS18, ARHGAP12, RPL34, FCRLA, FBXW8, GTPBP8, TRIM47, HEMK1, RRN3, MED24, ATP5F1A, MMACHC, WARS1, FIBP, CETP, TP53I3, TSEN2, XPO1, LACTB, CEP250, PKIA, TRAPPC1, MXD3, AKIP1, RRP1B, BUD31, SLC66A1, ZFP90, TDRKH, SANBR, XRRA1, WASHC2C, PFAS, EPM2A, RFT1, UQCC1, ACP2, POMC, PPIP5K2, CRIPT, CD244, GPN3, CPNE1, S100A13, SPC24, TICAM1, ATPAF2, SLC35A1, HYAL2, IFITM3, BPTF, MAP4, TMBIM4, PTPA, KIF1B, NARS2, SLC25A17, RAB24, SLC25A20, ATG13, TNFSF12, CTSH, ERAP2, RNASET2, MESD, GTF3A, ZSWIM7, ACTR1A, JADE2, DEMA1, GLRX, AP5B1, CTSK, ZSWIM4, LIMD2, SFMBT1, GLT8D1, GIPR, TRIP4, NUCB2, TOP3B, URM1, RNFT1, ELL2, RMI1, RRAGC, AHI1, SIDT2, MTHFS, GNA12, SH2B3, ATP5MC1, RPS6KA1, PIGC, TAF6, RMI2, ATG101, GRB2, SIRAL2, DNASE2, LRRC25, SUPT6H, ACP6, RPAP1, HABP4, PRMT7, FAHD2A, MIER3, SMARCA4, CPT1B, CD22, CCDC126, FUCA1, MTMR3, ARL14EP, ATP5PO, ELL, CCDC9, BORCS7, EIF6, HSD17B12, GSDMB, MPST, POFUT1
Column: NIHMS1593551-supplement-1.xlsx-Supplementary_Table_3-Unnamed_20
Caption: 1a. We called peaks jointly on all samples (see Methods), and identified 20,044 peaks (**Supplementary Table 1**)

Genes (289): MUS81, CCDC12, PPA2, AP1M1, SLC44A2, CDC42SE2, CCT6A, CNBP, MICAL1, GART, NT5C3B, SERBP1, ANAPC16, NSUN4, DNASE2, HINT1, CD44, ASXL1, CFLAR, RAC2, RCC1, MAN2C1, WSB1, EIF6, CEP250, UGP2, NPM1, RNF34, CNN2, PSMD8, FNBP4, USP4, ROMO1, ITGAL, NCAPD2, DGKZ, CTSH, PHF21A, AIP, HNRNPK, TP53I3, EXOSC9, HSH2D, TMEM273, GRN, RNH1, CD164, NMT1, RAF1, ANAPC13, ARIH2, RARS2, CCT2, ZFAT, UQCC1, PSMD13, BLK, IRF1, NARS2, SDF4, DR1, NCF4, CHPF2, JADE2, ANP32B, CD40, SKAP1, NUP155, POU2F2, TBC1D9B, GNAI2, BCL2A1, TMEM230, RPL5, PARK7, SP110, EIF3M, GTF3A, RBBP8, SPTAN1, HAUS2, GLB1, GALE, BCS1L, FAM177A1, YWHAB, UQCR10, MAX, BUD13, MORF4L1, PPCDC, ENTPD6, SCAMP3, C19orf53, NUDC, PMM1, PLPP5, EIF2AK1, NUP88, ATG4D, MFN2, AP4B1, BZW1, DCPS, ATRIP, VTA1, ARFGAP3, RPL13, MYO1G, TNFRSF8, RUNX3, RMDN1, MAP1LC3B, PFKL, ETFA, IFNGR2, BAX, NASP, SHMT2, PSMA4, RUVBL1, TMEM208, ERGIC3, COX7A2, ESYT2, SLAMF7, STAT6, PIGU, DESI1, CTSZ, SOD2, OCIAD2, BET1L, ATXN2L, GSR, DAP3, TNIP1, RPS16, UBAC2, NUDT2, TMEM126A, GMIP, ANXA4, CNIH4, NCF1, ELP6, NLRC5, ATP5F1A, EIF4E2, UIMC1, MYBL2, AKR7A2, DDHD1, L3MBTL2, GNB1, GNL3, STYXL1, C1QBP, STRADA, KTN1, STMP1, RPL13A, MRPL21, IL21R, MMAB, UQCC5, KIF11, NT5DC2, MVK, SRA1, DMAC2, SSR2, DDB2, CPNE1, PRMT7, PTEN, GRK6, STAT1, TMED10, ANXA5, NOB1, TMEM106C, CCNA2, RASSF4, TPM3, ILF3, CCDC50, LSP1, PEX2, DERL2, CCM2, SAAL1, TRAF1, TRIP4, FANCL, YBX3, MRPS18C, RABEP1, RASGRP3, SYNRG, SPG7, IMMP1L, DENND3, KLHL5, SMUG1, TBL2, SP140, MYO18A, MPI, FAH, ZFP91, HSCB, CNOT1, TMEM126B, TRAF3IP3, KNSTRN, SDHB, GSS, RPS11, RPS6KA4, MLX, IRF3, FBXO7, MAP2K2, TACC3, APTX, IP6K2, MED8, AIMP2, WARS1, CALCOCO2, STAG3, HM13, CREM, RSRC2, RPL17, CFL1, LSM1, OS9, TRPC4AP, CD46, TAF6, NDUFS3, TRA2A, CD82, CDK5RAP1, LSM5, ICAM3, MAPKAP1, CARMIL2, CRELD2, SLC17A9, WNT10A, MAPKAPK5, BCL2L12, PARL, RPL28, U2SURP, RELB, LAMTOR4, CASP8, CCT7, UTP6, TRAPPC10, MAD1L1, FDPS, ALOX5, NUSAP1, FANCI, ARL6IP4, SRP14, POU2AF1, RBM39, RBM23, DNAJC11, TSEN15, ARPC2, ZNF346, GSK3B, FAM219B, TLR10, DNAJC21, EAF2, AKR1A1, BANF1, ATP5IF1, NFKB2, ATP5MC1, FERMT3
Column: NIHMS1593551-supplement-1.xlsx-Supplementary_Table_3-Unnamed_38
Caption: 1a. We called peaks jointly on all samples (see Methods), and identified 20,044 peaks (**Supplementary Table 1**)

Genes (8): RAI1, PTPN23, DDX55, SMG9, MADD, KAT8, ZSCAN25, RABEP1
Column: NIHMS1593551-supplement-1.xlsx-Supplementary_Table_4-Gene
Caption: 1a. We called peaks jointly on all samples (see Methods), and identified 20,044 peaks (**Supplementary Table 1**)

Genes (5): BACH1, RBBP5, VIRMA, WTAP, METTL3
Column: NIHMS1593551-supplement-1.xlsx-Supplementary_Table_5-Target_protein
Caption: 1a. We called peaks jointly on all samples (see Methods), and identified 20,044 peaks (**Supplementary Table 1**)

Paper: PMC7483307
